Gene lists read by software from the paper's tables and supplementary files (Rummagene). Names were converted to human gene symbols, whatever the organism studied; row order is not kept.

Genes (6): ATG12, ATG5, ATG7, FBXW7, PARD3, PIK3R3
Column: ijms-24-07168.nxml--Target
Caption: decreased autophagy activity, resulting in the aggregation of oncogenic miR-224 [176]. We demonstrate in **Table 6**  The role of autophagomiRs in HCCATG5FBXW7ATG12ATG4D RAB5A, STMN1ATG5/ATG16L1ATG7Autophagycell cyclePIK3R3Rab10PARD3

Paper: PMC10138911
